Paper: PMC12847304
Gene lists read by software from the paper's tables and supplementary files (Rummagene). Names were converted to human gene symbols, whatever the organism studied; row order is not kept.

Column: DataSheet2.csv--variable
Genes (5): CYBB, IFNG, IL6, NOX4, SLC38A1

Column: DataSheet3.csv--symbol
Genes (26): IL10, IL11, IL13, IL15, IL16, IL18, IL19, IL2, IL20, IL21, IL22, IL24, IL25, IL26, IL27, IL3, IL31, IL32, IL33, IL34, IL37, IL4, IL5, IL6, IL7, IL9

Column: Table1.xlsx-Supplementary_Table_1-TCGA-SKCM
Genes (1049): ABCA6, ABCA9, ABCD2, ABI3BP, ABLIM1, ABTB3, ACKR1, ACOD1, ACOX2, ACP3, ACSL5, ACSL6, ACSM1, ACSS3, ACTR3C, ACY3, ADA2, ADAM28, ADAMDEC1, ADAMTS4, ADAMTS6, ADAMTSL3, ADCY5, ADD2, ADGRD1, ADGRE1, ADGRG2, ADGRG5, ADH1B, ADRA1A, ADRA2A, ADRB1, AFAP1L2, AICDA, AIM2, AKAP5, ALDH1A1, ALDH2, ALOX15, ALOX15B, ALOX5AP, ALPK2, AMIGO2, AMPD1, ANK3, ANKEF1, ANKRD22, ANKRD65, ANO9, ANOS1, AOAH, AOX1, APBB1IP, APCDD1L, APOBEC3A, APOC1, APOL1, APOL3, APOL4, AQP9, AR, ARHGAP20, ARHGAP25, ARHGAP30, ARHGAP9, ARRDC5, ARSJ, ART4, ASCL2, ATF7IP2, ATP1A3, ATP1A4, ATP1B1, ATP2A3, ATP8A1, B3GALT2, BANK1, BATF, BCAS1, BCL11A, BCL11B, BEND4, BEX5, BFSP2, BHLHA15, BHLHE22, BHMT2, BICDL1, BIN2, BIRC3, BLK, BLNK, BMAL2, BMP2, BMP6, BMX, BTBD8, BTLA, BTN1A1, BTNL8, C11orf21, C16orf54, C1QA, C1QB, C1QC, C2, C3, C4A, C4B, C4orf50, C5orf58, C6, C7, CA14, CA3, CACNA1E, CACNA1I, CADM3, CALCR, CALHM6, CAMK4, CAMP, CAPN6, CARD11, CARMIL2, CASKIN1, CASP1, CASP12, CCDC141, CCDC152, CCDC160, CCDC194, CCDC68, CCL13, CCL14, CCL19, CCL21, CCL22, CCL24, CCL25, CCL4, CCL4L2, CCL5, CCL7, CCL8, CCND2, CCR2, CCR4, CCR5, CCR7, CCR8, CD163, CD163L1, CD180, CD19, CD1A, CD1B, CD1C, CD1E, CD2, CD200R1, CD22, CD226, CD244, CD247, CD27, CD274, CD300LF, CD38, CD3D, CD3E, CD3G, CD40, CD40LG, CD48, CD5, CD52, CD53, CD5L, CD6, CD69, CD7, CD70, CD72, CD74, CD79A, CD79B, CD80, CD84, CD8A, CD8B, CD96, CDCP1, CDK14, CDO1, CEACAM21, CEMIP, CES1, CFAP91, CFHR3, CFI, CGNL1, CHI3L1, CHI3L2, CHIT1, CHRDL1, CHRNA1, CIBAR2, CIITA, CLCN4, CLDN11, CLEC10A, CLEC12A, CLEC17A, CLEC4D, CLEC4E, CLEC4F, CLEC5A, CLEC6A, CLEC9A, CLECL1, CLIC2, CLIC3, CLMP, CLSTN2, CLU, CMPK2, CNGA1, CNR1, CNR2, CNTNAP2, COCH, COL22A1, COL4A4, CORO1A, COXFA4L3, CP, CPA5, CPED1, CPNE5, CPXM2, CR1, CR1L, CR2, CRACR2A, CRB2, CRIP3, CRTAM, CRYBG1, CSF2, CSF2RB, CSRNP3, CST7, CTLA4, CTSW, CX3CR1, CXCL10, CXCL11, CXCL13, CXCL2, CXCL9, CXCR3, CXCR5, CXCR6, CYBB, CYBRD1, CYP1B1, CYP2C8, CYSLTR2, CYTIP, DACT2, DAPP1, DAZL, DBH, DCC, DCSTAMP, DDO, DENND2D, DERL3, DHRS9, DIO3, DIPK1C, DKK2, DLL3, DMC1, DNAH8, DNAJC5B, DNASE1L3, DOCK2, DOCK8, DPEP1, DPEP3, DPF3, DPP4, DPT, DPYD, DTHD1, DTX1, DUSP26, EBF3, EBI3, ECEL1, ECHDC2, EDAR, EFEMP1, EHD3, ELAPOR2, ELAVL4, EMB, EMILIN1, ENPP2, ENPP4, ENPP5, ENPP6, EOMES, EPHA3, EPSTI1, ERAP2, ERC2, ERICH3, ERMN, ERP27, ETV7, EVI2A, EVI2B, EXOC3L4, F13A1, F5, FA2H, FAAH2, FAM151A, FAM163B, FAM169A, FAM184A, FAM216B, FAM221A, FAM90A1, FASLG, FBLN7, FBP1, FCAMR, FCAR, FCER2, FCGBP, FCGR1A, FCGR2C, FCGR3A, FCGR3B, FCMR, FCN1, FCRL1, FCRL2, FCRL3, FCRL5, FCRL6, FDCSP, FERMT3, FFAR3, FFAR4, FGD2, FGF1, FGF2, FGF7, FGL2, FLT3, FMO2, FMOD, FNDC10, FOXB1, FOXF1, FPR2, FREM1, FRMPD1, FRMPD3, FRZB, FUT7, FYB1, GALNT6, GAPT, GASK1A, GATA3, GBP1, GBP4, GBP5, GBP7, GCNT4, GDF10, GFI1, GFRA1, GFRA2, GIMAP5, GLB1L3, GLDC, GLDN, GNLY, GPA33, GPR141, GPR15, GPR155, GPR171, GPR174, GPR18, GPR183, GPR25, GPR31, GPR34, GPR55, GPR63, GPR65, GPR82, GPR83, GPR84, GPRC5D, GPRIN3, GRAMD1B, GREM1, GREM2, GRIP2, GTSF1, GTSF1L, GUCY2C, GYPE, GZMA, GZMB, GZMH, GZMK, GZMM, H2BC8, H3C8, HAMP, HAVCR1, HCLS1, HCST, HDAC9, HEPACAM, HHLA2, HLA-DMB, HLA-DOA, HLA-DOB, HLA-DPA1, HLA-DPB1, HLA-DQA1, HLA-DQA2, HLA-DQB1, HLA-DQB2, HLA-DRA, HLA-DRB1, HLA-DRB5, HMCN2, HMSD, HOPX, HP, HS3ST3A1, HS3ST3B1, HSD11B1, HSH2D, HTR1D, HTR3A, HTRA4, ICAM3, ICOS, ICOSLG, IDO1, IDO2, IFI27, IFI44L, IFIT1, IFITM1, IFNG, IFNLR1, IGL, IGLL5, IGSF10, IKZF1, IKZF2, IKZF3, IL10RA, IL12A, IL12B, IL12RB1, IL15, IL17REL, IL18, IL18R1, IL18RAP, IL19, IL1B, IL1R2, IL21, IL21R, IL27, IL2RA, IL2RB, IL2RG, IL31RA, IL32, IL33, IL4I1, IL6, IL7, IL7R, ILDR1, INMT, INPP5D, IPCEF1, IQGAP2, IRAG2, IRAK3, IRF1, IRF8, ISG20, ISL2, ITGA4, ITGAD, ITGAL, ITGB2, ITGB3, ITGB7, ITIH3, ITK, ITM2A, ITPRIPL1, JAKMIP1, JAKMIP2, JAML, JCHAIN, JSRP1, KCNA3, KCNA6, KCND3, KCNE4, KCNJ10, KCNK13, KCNK5, KCNMA1, KCNN4, KCNT2, KEL, KIF5A, KIR2DL3, KIR2DL4, KIR2DS4, KIR3DL1, KIR3DL2, KIRREL2, KLF8, KLHDC7B, KLHL14, KLHL4, KLHL6, KLK1, KLKB1, KLRB1, KLRC1, KLRC2, KLRC4-KLRK1, KLRD1, KLRF1, KLRK1, KRT36, KRT86, KSR2, KYNU, L3MBTL4, LAG3, LAIR2, LAMP3, LAMP5, LAX1, LBP, LCK, LCNL1, LCP1, LCP2, LGALS2, LGALS9C, LGI2, LGR6, LIF, LIFR, LILRA1, LILRA4, LILRB1, LILRB4, LINC02798, LIPG, LOC102723407, LOC102724971, LRCH2, LRG1, LRRC4C, LRRC55, LRRC61, LRRK2, LRRN2, LRRN3, LRRTM2, LTA, LTB, LTF, LY75, LY9, LY96, LYVE1, LYZ, MAOB, MAP10, MAP1B, MAP1LC3C, MAP3K21, MARCO, MCTP2, ME1, MEI1, MEOX1, MFAP4, MGAT3, MIXL1, MLC1, MLXIPL, MMP12, MMP9, MMRN1, MNDA, MPEG1, MPP7, MPZL3, MRC1, MS4A1, MS4A6A, MT1H, MTMR8, MUSK, MX1, MX2, MYBPC2, MYO5B, MYO7B, MZB1, NAALADL1, NAP1L2, NAP1L3, NCF1, NCKAP1L, NCMAP, NCOR2, NCR1, NCR3, NELL2, NETO1, NEURL3, NEXMIF, NFATC2, NGFR, NIBAN1, NIBAN3, NKG7, NKX3-1, NLGN4X, NLRP2, NLRP4, NLRP7, NME8, NMNAT3, NNMT, NOD2, NOVA1, NOX4, NPFFR1, NPY1R, NR2F1, NRXN3, NT5E, NTN4, NTNG2, NTRK3, NUGGC, NUP62CL, OAS2, OASL, OCIAD2, OLFML3, OLR1, OR2I1, OSMR, OTOF, OTULINL, P2RX1, P2RX5, P2RY1, P2RY10, P2RY12, P2RY13, PACSIN1, PADI2, PAK3, PARP15, PATL2, PAX5, PCDHAC1, PCDHAC2, PCED1B, PDCD1, PDCD1LG2, PDE1A, PDE6B, PDE6G, PDE7B, PDK4, PHEX, PID1, PIGR, PIK3AP1, PIK3CG, PIP5K1B, PKHD1L1, PKIA, PKIB, PKP2, PLA2G2A, PLA2G2D, PLA2G5, PLA2G7, PLAAT4, PLAAT5, PLAC8, PLBD1, PLCH2, PLCXD3, PLD4, PLEK, PLEKHS1, PLN, PLXNA4, PNOC, POU2AF1, POU2AF3, POU2F2, PPP1R16B, PPP2R2B, PRDM16, PRF1, PRKCB, PRKCQ, PRLR, PROKR2, PRR33, PRRG4, PRTFDC1, PSMA8, PSTPIP1, PTAFR, PTCRA, PTGDS, PTGER2, PTGFR, PTPN22, PTPN6, PTPN7, PTPRC, PTPRO, PTPRT, PTX3, PYHIN1, RAB37, RAB39A, RAB39B, RAB3IP, RAC2, RAP1GAP2, RARB, RARRES1, RASAL3, RASGEF1A, RASGRP1, RASSF6, RBM47, RBP1, RBP5, RCSD1, RERG, RETREG1, RGPD2, RGS1, RGS13, RGS18, RGS4, RGS6, RHOH, RIC3, RIPOR2, RLN2, RNASE1, RNASE2, RNF212, RORC, RRAD, RSAD2, RSPO1, RSPO3, RTN1, RTP5, RUFY4, RXFP1, S100A4, S1PR4, SAMD12, SAMD3, SAMD9L, SAMSN1, SARDH, SASH3, SATB1, SCARA3, SCARA5, SCIMP, SCML4, SCN3A, SCN9A, SCNN1B, SDK1, SDR42E1, SEC14L6, SEL1L3, SELE, SELENOM, SELENOP, SELL, SELP, SERPINA1, SERPINA5, SERPINB9, SFRP1, SGSM1, SH2D1A, SH2D1B, SHD, SHISA3, SHISA8, SHISAL2A, SIGLEC1, SIGLEC10, SIGLEC11, SIGLEC12, SIGLEC14, SIGLEC16, SIGLEC6, SIGLEC8, SIRPB1, SIRPB2, SIRPG, SIT1, SKAP1, SLA, SLA2, SLAMF1, SLAMF6, SLAMF7, SLAMF8, SLC12A3, SLC15A2, SLC16A7, SLC17A9, SLC18A1, SLC1A3, SLC22A3, SLC26A7, SLC27A2, SLC2A5, SLC35F3, SLC35G2, SLC38A1, SLC38A11, SLC38A5, SLC40A1, SLC6A12, SLC6A3, SLC8A1, SLC8A3, SLC9A7, SLCO4C1, SLCO5A1, SLFN11, SLITRK4, SMIM35, SMIM43, SMOC1, SMPDL3B, SMTNL1, SNTG2, SNX20, SNX22, SOCS1, SOD3, SORL1, SP140, SPEF2, SPIB, SPINK2, SPINT2, SPN, SPNS3, SPOCK2, SPTA1, SPTLC3, SSPN, SSTR3, ST6GALNAC5, STAP1, STARD4, STK26, STK33, STRA6, SUCNR1, SULT1A1, SUSD3, SYNDIG1, SYT1, SYT17, SYTL1, TACR1, TAFA1, TAGAP, TASL, TBC1D10C, TBX21, TBX5, TC2N, TCL1A, TDO2, TENM1, TENT5C, TESC, TESPA1, TEX13D, TFEC, TFPI2, TGFBI, THBS2, THEMIS, TIFAB, TIGIT, TIMD4, TLE4, TLL1, TLR10, TLR4, TLR7, TLR8, TMEM119, TMEM130, TMEM132C, TMEM150B, TMEM154, TMEM156, TMEM200C, TMEM25, TMEM52B, TMEM63C, TMIGD2, TMPRSS3, TMT1B, TNC, TNF, TNFRSF10A, TNFRSF11B, TNFRSF13B, TNFRSF17, TNFRSF18, TNFRSF9, TNFSF10, TNFSF11, TNFSF13B, TNFSF14, TNFSF15, TNFSF8, TNIP3, TNNT3, TNR, TOX, TOX2, TP73, TRABD2A, TRAF3IP3, TRAT1, TREML2, TRIM22, TRIM61, TSHR, TSPAN32, TSPAN5, TSPAN8, TSPOAP1, TSTD1, TTC24, TXLNB, UBASH3A, UBE2QL1, UGT3A2, UTS2, VAV1, VAV3, VCAM1, VIPR1, VIPR2, VIT, VNN1, VNN2, VPREB3, VSTM1, VWDE, WAS, WDFY4, WNT10A, WNT16, WNT5A, WNT9B, WSCD2, XAF1, XCL1, XCL2, XCR1, XIRP1, XKR4, XPNPEP2, ZAP70, ZBED2, ZBP1, ZBTB16, ZC3H12D, ZC4H2, ZCCHC12, ZDHHC2, ZG16B, ZMAT1, ZNF157, ZNF215, ZNF257, ZNF334, ZNF385D, ZNF483, ZNF683, ZNF80, ZNF804A, ZNF831, ZNF835, ZNF860, ZNF90, ZYG11A

Column: Table1.xlsx-Supplementary_Table_1-CFRGs_gens
Genes (253): ABCC1, ACADSB, ACO1, ACSF2, ACSL1, ACSL4, ACVR1B, ADAM23, AEBP2, AGPAT3, AGPS, ALOX12, ALOX12B, ALOX15, ALOX15B, ALOX5, ALOXE3, AMN, ANO6, AQP3, AQP5, AQP8, ATF3, ATF4, ATG13, ATG16L1, ATG3, ATG4D, ATG5, ATG7, ATM, ATP5MC3, ATP7A, ATP7B, BACH1, BAP1, BECN1, BID, BRD7, BRPF1, CARS1, CCDC6, CD82, CDCA3, CDKN2A, CDO1, CFL1, CGAS, CHAC1, CHP1, CIRBP, CLTRN, COX4I2, CPEB1, CS, CTSB, CYB5R1, CYBB, CYGB, CYP4F8, DBT, DCAF7, DDR2, DLAT, DLD, DLST, DNAJB6, DPEP1, DPP4, DUOX1, DUOX2, EGFR, EGLN2, EGR1, ELAVL1, ELOVL5, EMC2, EPAS1, FADS1, FADS2, FAR1, FBXW7, FDX1, FLT3, FOXO4, G6PD, GABARAPL1, GABARAPL2, GCSH, GJA1, GLS, GLS2, GOT1, GPAT4, GRIA3, GSK3B, GSTZ1, HDDC3, HIF1A, HILPDA, HMGB1, HMOX1, HRAS, IDH1, IDO1, IFNA1, IFNA10, IFNA13, IFNA14, IFNA16, IFNA17, IFNA2, IFNA21, IFNA4, IFNA5, IFNA6, IFNA7, IFNA8, IFNG, IL1B, IL6, INTS2, IREB2, KDM5A, KDM5C, KDM6B, KEAP1, KLF2, KMT2D, KRAS, LCE2C, LGMN, LIAS, LIFR, LIG3, LIPT1, LIPT2, LONP1, LPCAT3, LPIN1, LYRM1, MAP1LC3A, MAP3K11, MAP3K14, MAPK1, MAPK14, MAPK3, MAPK8, MAPK9, MDM2, MDM4, METTL14, MFN2, MIB1, MIB2, MICU1, MIOX, MLLT1, MMD, MTCH1, MTDH, MTF1, MYB, MYCN, NCOA4, NDRG1, NFE2L2, NLRP3, NOX1, NOX3, NOX4, NOX5, NR1D1, NR1D2, NRAS, OSBPL9, PANX1, PAQR3, PDHA1, PDHB, PEBP1, PEX10, PEX12, PEX2, PEX3, PEX6, PGD, PGRMC1, PHF21A, PHKG2, PIEZO1, PIK3CA, POM121L12, POR, PPARG, PRKAA1, PRKAA2, PRKCA, PTEN, PTPN6, QSOX1, RPL8, SAT1, SCP2, SELENOI, SIRT1, SIRT3, SLC11A2, SLC1A5, SLC25A28, SLC31A1, SLC38A1, SLC39A14, SLC39A7, SLC7A11, SMAD7, SMG9, SMPD1, SNCA, SNX4, SNX5, SOCS1, STING1, TAFAZZIN, TBK1, TF, TFR2, TFRC, TGFB1, TGFBR1, TIMM9, TIMP1, TLR4, TNFAIP3, TOR2A, TP53, TRIM21, TRIM26, TRIM46, TSC1, TTPA, ULK1, ULK2, USP11, USP7, VDAC2, WIPI1, WIPI2, WWTR1, YAP1, YTHDC2, YY1AP1, ZEB1

Column: Table1.xlsx-Supplementary_Table_2-ALOX5
Genes (9): CYBB, FLT3, IFNG, IL6, NOX4, PTPN6, SLC38A1, SOCS1, TLR4
